Source: Rummagene, which extracts columns of genes from supplementary tables. Genes are given as human symbols even where the study used another organism, and not in the table's order.

Genes (8): CAT, FBN2, GUCY2C, ITGA2B, QPCT, SFXN1, TBX1, TGM2
Column: ECE3-15-e71105-s001.pdf-9-GCA

Paper: PMC11906254
